Paper: PMC10654566
Source: Rummagene, which extracts columns of genes from supplementary tables. Genes are given as human symbols even where the study used another organism, and not in the table's order.

Column: 41598_2023_Article_47074.nxml--Marker_pg_mL
Caption: significant differences between the studied groups and concentrations of biomolecules were very low (Table **3**)  The expression profiles of cytokines in the PPP (A.) and PPP-derived EVs (B.) between donor groupsEGFFGF-2EotaxinIL-10IL-1RAIL-4IL-6IL-8IP-10MCP-1PDGFRANTESVEGF
Genes (9): CCL2, CCL5, CXCL10, EGF, FGF2, IL10, IL4, IL6, VEGFA
